Paper: PMC9050745
Gene lists read by software from the paper's tables and supplementary files (Rummagene). Names were converted to human gene symbols, whatever the organism studied; row order is not kept.

Column: v1.xml-Table_IIb-Unnamed_0
Genes (7): CCL16 CXCL12 ENTPD1 IL11RA NOTCH1 PLAAT4 TLR3
